Gene lists read by software from the paper's tables and supplementary files (Rummagene). Names were converted to human gene symbols, whatever the organism studied; row order is not kept.

Genes (657): SLC5A6 KLHL1 TMEM182 CCRL2 SACK1C PITPNM1 EPHB6 LMCD1 CKMT2 MOXD1 VTA1 AKAP12 SGPL1 ING1 TEAD1 PHAX DOCK9 SPESP1 FEZ1 DUSP6 HS6ST2 DDX53 CNTNAP4 SMARCAL1 SLC23A3 LRRTM1 ZNF385D CLPTM1L ETV6 MSN KRT5 ITK ETS1 KCNK13 SLC16A9 MACC1 SOCS3 GPR137B TIPARP ADAM28 GPR153 IL11 ATF5 RARRES1 SDR16C5 LRRC59 RASD2 CHCHD3 TST SQLE INHBB ANO4 MAPT MOB3A CYP26A1 OPA3 GHR EID2 RNF103 SAP30 NFKBID ZNF343 AKAP7 WSCD1 AMOTL2 PDSS2 CPLX1 LMTK1 TENM2 RGS1 LPL JAM3 PI15 MUC20 USP11 NHERF4 SLC3A2 FZD7 KLF7 TERB2 PTAFR PLIN2 ABLIM3 SLC1A4 MOSPD1 TNRC6B EDAR KATNA1 ZNF23 PROSER3 RBM11 POP7 IL1RN SEC14L1 OLFML2B TCF4 RAD51C HEY1 MAP3K5 CRTAP FBLN1 MLANA ZNF395 DYSF MAP1LC3B CCL7 CDC14A ADGRL2 ITGA2 MAP6D1 BBOX1 DUSP9 BTBD10 SH2B3 SLC17A9 ZMAT5 CCDC178 CST7 CCP110 FFAR4 CCDC81 SELENOH NPW PCYT2 COCH DUSP18 LCP2 SSH1 FUCA2 TMEM145 MYOM3 AGFG2 SKIC2 HES2 SLC68A1 PPP1R13B SACK1H MX2 MYO7B DNAH6 PTPN22 DHPS ANGPT4 RHBDL1 BEX1 KHDRBS3 TSC22D3 EGF LAPTM4A VWA7 BCL6B CHMP6 BICD2 TLR5 FAM167A KLF6 MANEA SLA2 NR4A3 MPST SYNGR3 LDB2 LIX1L ZNF44 CYP2B6 ITGA4 YIPF6 ARPC2 TGFBR3L HOXC4 GTPBP4 DIAPH3 CACNA1H DNAJA4 MEP1A ZNF418 SLC35G1 LMO1 FAM131B IDI1 GNE USH1C PLXNA2 GCDH LAYN TSPAN6 HORMAD1 DHCR7 PDZD2 TFE3 TRPC3 FBXW7 PTGER4 PPP1R18 TMED8 PRSS23 FAM111B EDN1 ANKRD24 FYN IRX4 EI24 RUNX3 ZNF254 RETREG3 MPDU1 MAGEA4 FLNC STOM ABLIM1 TRPV6 MAGI1 ARMC10 EML1 NR4A1 LIG4 TGFB3 PVR KIFC3 SNRPB CDCP1 ANTXR2 DDAH1 DNAI1 ARHGEF2 LRP3 FOXA1 PHLPP1 FERMT2 PAQR9 KCNN3 PROM1 HAL WNT9B CEACAM7 CCN1 FAM171A1 PALD1 ABHD4 XRCC2 SPRY4 GFRA2 DRD5 ICAM1 VWA3B BICRAL CELSR1 MECOM XAGE2 SPIN1 CCR1 VLDLR ARIH2 CLEC1A KRCC1 DACH2 HSPB1 ZNF575 RTL1 ATP23 DGAT2 CDH10 XBP1 KCNMB4 XYLT1 DIPK1C MYADM MAPK11 KLK15 PJA1 SMIM43 CYP2C8 ANKRD37 RAB27A RASSF5 TUBB3 KCNK1 ETNPPL ARL4A PLAC9 ATOSA ERRFI1 CCDC9B DSC3 C2CD4A LNX1 ALG5 TYRO3 PDE5A STRIP2 MANEAL CRMP1 CAD NHERF1 COL18A1 ZNF185 ADAMTS9 FNDC11 RSPO4 CGNL1 MSMO1 ZEB1 SEL1L3 LEP ZNF366 MAGEA10 PSEN2 DUSP16 NUAK2 PCDHB8 LAD1 UQCC1 SLC4A4 ZNF613 ATP13A5 WDCP PIK3R1 CYP3A5 SLC4A5 CD84 PLXNC1 SNTB1 CCL8 ZNF444 NADK2 ARRDC3 EFR3B HERPUD1 SOD2 SAMD4A PDE9A LRRC38 RESF1 CRTAM TM4SF1 SORBS1 HBB SLC35B3 EHBP1 ATP1A3 ELFN1 SYNPR SLC4A10 ATP1B2 AXL CNTFR HSPH1 ZNF93 POLD4 TSSK2 P2RX6 TRIB2 AKAP3 RNASEH2A RGS5 SH2D7 CPSF4L SRMS HTR1B SOSTDC1 TNFRSF10B ANKS1B SLC29A3 PPP1R14C MMP12 HOXC9 TM4SF19 PDE6C KLHL42 DPYD FAM110C GRINA LACTB2 IRS2 UQCRC1 SAMD11 KRT75 PHACTR1 MFSD6 FRG1 CST6 APOB ATP2B3 KLF2 CCDC167 SASH1 PSD3 DTL ISOC2 AADACL2 NHSL3 JUN RPL7A SLCO3A1 SYCP3 SLC45A4 CACNA1A ZNF331 MTSS2 LYPD5 ADH5 RNF152 DMXL2 ZFP62 ARHGEF3 UAP1L1 TENT4A NRG3 IFT122 ZNF524 DNAJB13 SLC24A1 BACH2 DENND3 VCAN BCS1L MATN3 ASAP2 ENPP4 ERICH2 BCL6 INSL4 DPP4 ZNF622 SH3PXD2B OSBPL7 CD69 NT5E RFX2 SRD5A1 SLC2A5 AARS1 GPX5 AASS CEBPA AP5B1 MPPED2 NHERF2 PTPN13 SH3BP5 CEP55 ZNF567 CXCL8 PLCE1 RP2 TSHZ2 ADAM2 DMAC2L SFT2D2 PID1 TVP23A REPS2 IDH3G EDNRB CLDN3 PCDH18 CRISP3 CD209 TESPA1 MLXIPL CLCNKB SCARA3 ARMC9 KLRD1 DDIT4 MMP1 ASTN2 NXPE2 PCK2 CAMKK1 FARP1 TBX10 TEF ZNF19 TLE1 IL19 WASF1 PPP1R12C LGALS13 IQCK CYP1B1 COL6A3 TNFRSF1B UNC119B EPO SLC46A1 EPHA7 PLCB2 MERTK SLC2A4 KCND3 IQCN HSP90AA1 SIRT4 SCN2A FKBP4 ZNF362 SPARC REEP4 FAM228A PTPN5 TSPAN5 GPR37 CX3CR1 PROSER2 SPAG7 ADD3 ADCY3 UTRN RBIS TEAD2 SWSAP1 PRKD3 PHYHD1 TACC2 YARS2 NAIP NLRP7 TEKT4 GPANK1 SEC61A1 COQ8A UCP1 CFP EFCAB8 UBXN10 ANKRD44 SHANK3 TMEM229B PLSCR4 FMR1 MSLN MICAL2 PDP1 PBX3 PDIA5 RAB5C COL6A5 ZC3H4 NOTCH4 BPIFB1 OPLAH PIK3R3 PPT1 ZNF28 FAM171A2 TCF20 PLOD3 APBB2 SPINK1 CHI3L2 S100A13 PCNX4 ZSCAN31 ODC1 SFMBT2 NRIP1 ERN1 DRD1 CMKLR1 RAB15 TGFB1I1 CNTNAP2 ZNF518A PINX1 PRAME NDNF KIFAP3 NAT1 SCG5 FGL2 STARD9 KRT24 MRPS31 INO80D PLPP1 FOXJ3 IRS1 SLC2A3 ACVRL1 CD93 AREG ABI3 TNS3 RASSF8 PCDH10 LRRC17 FAM20A PLEKHO1 CDC42BPB SLC29A4 CAMK4 FZD4 USP31 TOR1AIP1 BNIPL SREBF2 TRIM8 TNFRSF6B MSANTD2 EGLN3 RBM20 TBX5 SCN10A KLF14 BTBD19 E2F2 C5orf46 ZFP36L1 SLC34A3 CCL2 RABL3 HOXA1 PHF11 FMN1 C1R CENPK CDKN2B THSD7B HELZ2 TTC13 RSRP1 LAMC1 PDZK1IP1 HOOK2 FGF1 MYOZ1 ESAM KDSR TNNC1 AFAP1L1 FES MS4A8 STXBP1 DNAH9 SMAD3 TLNRD1 CCDC85C CCL5 PDK4 DCDC2C SLC29A1 DGKK GZMA BLTP1 ACKR4 PSD2 CC2D2B POSTN MCUB ABCC4 UFM1 TMEM169 ATP6V1E1 GABRP OTUD3 ANGPTL4
Column: 41598_2022_24401_MOESM1_ESM.xlsx-THCvsCON_DEG-Differential_expression_analysis_for_placenta_RNA-seq_dataset
Caption: compared to controls, we identified 426 upregulated genes and 327 downregulated genes (Supplemental Table **1**)  Supplementary Table 1

Paper: PMC9691736
